Paper: PMC6547695
Source: Rummagene, which extracts columns of genes from supplementary tables. Genes are given as human symbols even where the study used another organism, and not in the table's order.

Column: 12276_2019_261_MOESM3_ESM.docx-2-Symbol
Caption: Methods. The analysis predicted four candidate gene mutation-drug pairs associated with drug resistance (Fig. **1**)  Supplementary Tables
Genes (264): ABCC8 ABHD14A-ACY1 ADAMTS10 ADAP1 ADGRL3 ADH4 AGBL3 AIFM3 ALDH1A3 ANKRD13B APOL2 AQP3 ARHGAP22 ARMC3 BCL2L15 BMPER BRICD5 BSPRY CA2 CA9 CBLB CCDC30 CCDC69 CCL26 CD55 CDH11 CDH23 CDK7 CDKL5 CEACAM1 CEACAM5 CEACAM6 CELF2 CEMIP CES1 CFAP57 CHTF18 CIART CKMT1A CKMT1B CLDN3 CLMP CNTNAP2 COL11A1 COL17A1 COL4A5 COL4A6 COXFA4L2 CPS1 CST1 CST2 CST4 CT45A10 CT45A8 CT45A9 CTNND2 CTXN1 CXCL8 DACT2 DCAF17 DCLK1 DDIT4L DDX3Y DEFB1 DEPDC5 DMC1 DMKN DPYSL5 DSC3 EFNA1 EIF1AY EIF5A2 EPB41L3 EPCAM ESRP1 EVA1A EXOC3L4 FAAH2 FCGBP FGFBP1 FIGN FRS2 FSTL4 FXYD2 FXYD3 FXYD6 GAB1 GABRA2 GALNT3 GDA GIP GLI2 GPNMB GPR157 GRIP1 GSTM2 H1-4 H2AC13 H2BC11 H4C5 HAPLN1 HERC3 HMGA2 HOXB2 HPD IAPP ICA1 IGFL4 IGSF1 IL1R2 IQGAP2 ISYNA1 ITGAM ITGBL1 KCTD17 KDM5D KHDRBS3 KLK5 KRT19 KRT20 KRT4 KRT6A LAMA4 LCE5A LCOR LGALS2 LSR LUM MAL2 MAP4K1 MAPK10 MAPK4 MARK1 MARVELD3 MDH1B MFAP5 MGLL MILR1 MOB3B MUC1 MUC5B MYCBPAP MYL11 NAV1 NDRG2 NDRG4 NEIL1 NIPAL1 NLGN2 NMRK1 NMUR2 NPL NR4A2 NTN1 OLR1 OR51E1 OVOL2 P2RX5 PASK PBX4 PCDH7 PCLO PCSK9 PDE8B PDZK1 PEDS1-UBE2V1 PIBF1 PIH1D2 PIP PIP5KL1 PKIB PLA2G12A PLAC8 PLD5 PLPPR3 PLSCR4 PPARGC1A PPP2R5B PRR5L PSORS1C1 PYURF RAB17 RALGAPA2 RBFOX3 RGS2 RHOD RIMS1 RIOK2 RNF128 RPS4Y1 S100A14 S100A9 SACK1E SAGE1 SAP25 SBK2 SCEL SDC2 SERPINB7 SGK3 SLC22A17 SLC26A3 SLC6A14 SLC6A15 SLITRK6 SMIM22 SMOX SNCA SORCS2 SOX21 SP8 SPANXC SPATA25 SPOCK3 SRGN SSBP2 ST6GALNAC1 STAC3 STARD4 STC1 STK38L STON2 STYK1 SULT1A1 SVIL SYK SYNC SYNGR4 SYT1 TAFA5 TANGO2 TC2N TDRP TECPR1 TFF1 TGM2 THEM5 TLE2 TLL1 TMCO4 TNFSF15 TNS2 TNS4 TRIM29 TRIM31 TRPS1 TRPV6 TSPAN1 TSPAN8 TTC28 TTC39C TTLL3 UGT1A3 UNC5D URGCP-MRPS24 USH1C USP9Y ZNF223 ZNF235 ZNF425 ZNF487 ZNF596 ZNF628 ZRANB3
